Paper: PMC8500159 (part 1 of 3)
Source: Rummagene, which extracts columns of genes from supplementary tables. Genes are given as human symbols even where the study used another organism, and not in the table's order.

Column: supplementary_table_3_bbab397.xlsx-Target_Gene-Target_genes_of_miRNAs_in_five_datasets
Genes (280): A1BG, ABCA1, ABCC1, ADAR, ADCY6, ADGRA2, AKT1, AKT3, APP, ARHGEF3, ARID4B, ARRDC3, ATF1, BAG1, BAMBI, BARD1, BAX, BCL11A, BCL2, BCL2L11, BDNF, BLCAP, BMP2, BMPR2, BRCA1, BRCA2, CADM1, CASP3, CCL1, CCND1, CCND2, CCND3, CCNE1, CD151, CD274, CDH1, CDH2, CDK2, CDK4, CDK6, CDKN1A, CDKN1B, CHEK2, CHL1, CLOCK, CLU, COTL1, COXFA4, CREB1, CREB5, CRIM1, CUL5, CXCR4, CYLD, CYP7B1, DAPK3, DNAJC27, DNMT1, DNMT3B, DPYD, E2F1, E2F3, EED, EFNB2, EGFR, EGR2, EID1, EIF4EBP1, EPAS1, EPHB4, ERBB2, ESR1, ETS1, ETV1, EZH2, FBXO31, FBXW7, FERMT2, FGF9, FLOT1, FOS, FOSL1, FOXC1, FOXF2, FOXO1, FOXO3, FOXQ1, FXN, FYN, FZD6, GDF5, GIT1, GLI3, GNAI2, GPC4, GPR137B, GRB2, GRM4, GSK3B, H2AX, HBP1, HELLS, HIF1A, HIPK3, HOXB3, HOXB5, HSPB2, ICAM1, IGF1R, IGF2BP1, IGFBP3, IGFBP5, IL23R, IL6, IL6R, ILF2, ILF3, ING5, IQGAP1, IRF4, IRS1, IRS2, ITGB8, JAK1, KAT2B, KDM5C, KEAP1, KLF4, KMT5A, LCN2, LDLR, LIMK1, LRRC4, MAP3K11, MAP3K12, MAPK9, MDM2, MEF2D, MFN2, MITF, MMP2, MSH3, MTA1, MTOR, MTPN, MTSS1, MXD1, MYC, MYLIP, NABP1, NCOA3, NDRG1, NFKB1, NLN, NPAS3, NPAT, NRG1, NRN1, NTM, PAK1, PAX6, PCDH8, PDCD4, PDHA1, PDK4, PDLIM7, PFN1, PHLPP1, PIK3CD, PIK3CG, PIK3R3, PIM3, PKD2, PKNOX1, PLD1, PPARG, PPP2R2A, PRDM1, PRODH, PSME3, PTEN, PTK2, PTPRO, RAD17, RAD21, RAF1, RARA, RARG, RB1, RB1CC1, RBL1, RBL2, RECK, REL, RELA, RELN, RGS5, RHOA, RHOC, RMND5A, RND3, RNF183, ROCK1, ROCK2, RUNX1, RUNX2, S100A1, SATB2, SELE, SENP1, SERPINB5, SHC1, SIRPA, SIRT1, SIRT2, SKP2, SLC34A2, SLC45A3, SLC7A5, SMAD3, SMAD4, SMARCD1, SMARCD3, SMURF1, SNAI1, SNAI2, SNCA, SNCG, SOCS6, SOX4, SOX9, SP7, SPHK1, SRR, SRSF1, STAT3, SUZ12, TBC1D2, TCEAL1, TCEAL7, TCF3, TERT, TET2, TFAP2A, TGFB2, TGFBR2, THBS1, TIAM1, TIMP3, TLR7, TNF, TNFSF12, TP53BP1, TP53INP1, TP73, TRIM8, TSC22D3, TWIST2, UBE2A, UBE2C, ULBP2, UQCRFS1, VDAC1, VEGFA, VIM, VLDLR, WEE1, WNK1, WT1, XBP1, XIAP, XRCC2, YAP1, YES1, YY1, ZBTB4, ZEB2, ZFAND4, ZFYVE9, ZNFX1

Column: supplementary_table_3_bbab397.xlsx-Target_Gene-Unnamed_1
Genes (1791): AACS, ABCA1, ABCB1, ABCB11, ABCB9, ABCC1, ABCE1, ABCG1, ABCG2, ABHD17C, ABL1, ABRACL, ACHE, ACTB, ACTC1, ACTL6A, ACTN1, ACTR2, ACVR1C, ACVR2A, ACVR2B, ADA, ADAM10, ADAM12, ADAM17, ADAM9, ADAMTS9, ADAR, ADCY1, ADCY6, ADCY9, ADD3, ADGRL4, ADIPOR2, ADORA2A, ADORA2B, AGO1, AGO2, AGO4, AGTR1, AHR, AKAP12, AKR1B10, AKR1C2, AKT1, AKT2, AKT3, ALCAM, ALDH1A1, ALDH1A3, ALDH3A1, ALDH5A1, ALDOA, ALPG, ALPK2, AMACR, AMFR, AMOT, AMOTL1, ANAPC16, ANG, ANGPT2, ANGPTL4, ANK2, ANLN, ANXA1, ANXA11, ANXA2, AP1G1, AP3M2, APAF1, APC, APH1A, API5, APOB, APOE, APP, AQP4, AR, AREG, ARF6, ARFIP1, ARHGAP26, ARHGAP32, ARHGAP5, ARHGDIA, ARHGEF19, ARHGEF25, ARID1A, ARID2, ARL15, ARL2, ARL4C, ARL6IP5, ARMC2, ARNT, ARPC3, ARPC5, ARRDC3, ASAP1, ASF1B, ASPH, ATAD2, ATAT1, ATF1, ATF3, ATF4, ATF6, ATG12, ATG14, ATG2B, ATG4C, ATG4D, ATG5, ATG9A, ATM, ATP1A2, ATP5F1B, ATP6AP2, ATP6V1B2, ATP7A, ATP8A1, ATRX, ATXN1, AVEN, AXIN2, AXL, B4GALT1, BACE1, BACH1, BACH2, BAG1, BAG4, BANF1, BAP1, BARD1, BAX, BCAR1, BCL11A, BCL2, BCL2L1, BCL2L11, BCL2L2, BCL6, BCL7A, BCL9, BCLAF1, BDNF, BID, BIRC5, BIRC6, BIRC7, BLTP2, BMAL1, BMF, BMI1, BMP1, BMP7, BMPR2, BNIP3, BNIP3L, BOD1, BRAF, BRCA1, BRD3, BRD4, BRMS1, BRPF3, BSG, BTBD3, BTG1, BTG2, BTG3, BTK, BTRC, BUB1, C11orf65, C1QTNF9, C3orf18, CA2, CAB39, CACNA1C, CADM1, CALCR, CALM3, CAMK1D, CAMK2D, CAMK2G, CAMTA1, CAND1, CAPNS1, CAPRIN1, CARD10, CARD11, CARHSP1, CARM1, CASC3, CASK, CASP3, CASP8, CASP9, CASR, CAT, CAV1, CAV2, CBFB, CBL, CBLB, CBLL1, CBR4, CBX3, CBX4, CBX7, CCBE1, CCDC43, CCDC6, CCDC82, CCKBR, CCL2, CCL4, CCL5, CCN1, CCN2, CCNA1, CCNA2, CCNB1, CCND1, CCND2, CCND3, CCNE1, CCNE2, CCNF, CCNG1, CCNG2, CCNT1, CCNT2, CCR6, CD151, CD226, CD274, CD276, CD28, CD38, CD4, CD40, CD44, CD68, CD82, CD8A, CD93, CD99, CDC14A, CDC25A, CDC25B, CDC25C, CDC27, CDC40, CDC42, CDC6, CDC7, CDH1, CDH11, CDH2, CDH5, CDK1, CDK16, CDK2, CDK3, CDK4, CDK6, CDK7, CDK8, CDKN1A, CDKN1B, CDKN1C, CDKN2B, CDS2, CDX2, CDYL, CEACAM6, CEBPA, CEBPB, CEMIP2, CENPF, CEP19, CEP41, CEP83, CFTR, CHD1, CHD9, CHEK1, CHEK2, CHGA, CHL1, CHORDC1, CHRM1, CHUK, CIAPIN1, CKAP5, CKS2, CLCN3, CLDN1, CLDN2, CLIC4, CLINT1, CLOCK, CMPK1, CNN3, CNOT6, CNR1, COL10A1, COL15A1, COL16A1, COL1A1, COL1A2, COL21A1, COL3A1, COL4A1, COL4A2, COL5A1, COL5A2, COL5A3, COL7A1, COTL1, COXFA4, CPD, CPEB1, CPEB2, CPEB3, CPEB4, CPT1A, CREB1, CREB5, CREBBP, CREG1, CRIM1, CRISP2, CRK, CRKL, CROT, CSF1, CSF1R, CSNK1A1, CSNK2A1, CTBP1, CTBP2, CTDNEP1, CTDSP1, CTDSPL, CTHRC1, CTNNB1, CTNNBIP1, CTNND1, CTTN, CUL2, CX3CL1, CXCL10, CXCL12, CXCL2, CXCL8, CXCR4, CXCR6, CYBB, CYLD, CYP19A1, CYP1B1, CYP2C19, CYP2C8, CYP2C9, CYP2U1, CYP3A4, CYP7A1, CYP8B1, DAB2IP, DACT3, DAPK1, DAPK2, DAZAP2, DCUN1D2, DCX, DDC, DDIT4, DDX17, DDX3X, DDX6, DEK, DENND10, DENND2D, DET1, DFFA, DGUOK, DHX40, DICER1, DKK1, DKK2, DKK3, DLC1, DLG1, DLL1, DLL4, DLX5, DMD, DMTF1, DNAJA4, DNAJB11, DNMT1, DNMT3A, DNMT3B, DNPEP, DOCK1, DOCK6, DPYD, DPYSL2, DR1, DRD1, DSTYK, DTD1, DTL, DUSP1, DUSP2, DUSP4, DUSP5, DUSP6, DVL1, DVL2, E2F1, E2F2, E2F3, E2F5, E2F6, EBP, ECHS1, EDEM1, EDN1, EDNRA, EED, EEF2K, EFEMP1, EFEMP2, EFNA1, EFNB1, EFNB2, EGF, EGFR, EGLN3, EGR1, EGR2, EIF2S1, EIF4A1, EIF4E, EIF4G1, EIF5A2, ELAVL1, ELF2, ELK3, ELMO2, ELN, ELOVL1, EMSY, EN2, ENTPD4, EPAS1, EPHA2, EPHB1, EPHB2, ERBB2, ERBB4, ERBIN, ERCC2, ERCC8, ERG, ERRFI1, ESR1, ESR2, ESRRA, ETS1, ETS2, EXOSC2, EYA1, EYA2, EYA4, EZH2, F11R, FABP3, FADD, FAM117B, FAM135A, FAM162A, FAM177A1, FAM199X, FAM3C, FAM91A1, FANCA, FANCG, FAS, FASLG, FASN, FBN1, FBN2, FBXO11, FBXO8, FBXW7, FGA, FGB, FGF2, FGF21, FGF7, FGF8, FGF9, FGFR1, FGFR2, FGFR3, FGFRL1, FGG, FH, FKBP5, FLI1, FLOT1, FLT1, FLT4, FMR1, FN1, FOS, FOSL1, FOSL2, FOXA1, FOXA2, FOXC1, FOXD1, FOXE1, FOXF2, FOXG1, FOXJ2, FOXJ3, FOXL2, FOXM1, FOXN3, FOXO1, FOXO3, FOXO4, FOXP1, FOXP3, FOXQ1, FRAT1, FRAT2, FRS2, FSCN1, FSTL1, FUNDC2, FUT2, FUT4, FUT8, FXN, FYN, FYRD1, FZD3, FZD4, FZD5, FZD6, FZD7, G3BP2, G6PC1, G6PC3, G6PD, GAB1, GAB2, GABARAPL1, GADD45A, GALC, GALNT10, GALNT16, GALNT7, GAPDH, GAS1, GATA2, GATA3, GATA4, GATA6, GATM, GCFC2, GCM1, GCSAM, GDAP1, GDF5, GEMIN2, GIT1, GJA1, GLI2, GLI3, GLS, GLS2, GLUL, GMFB, GNA13, GNAI1, GNAI2, GNG13, GOLM1, GOLT1A, GOLT1B, GPC1, GPC3, GPC4, GPC5, GPD1, GPD1L, GPD2, GPM6B, GPR78, GPR85, GPRC5A, GRB2, GRIA1, GRIA2, GRIA3, GRM4, GRN, GRSF1, GSK3B, GSR, GSTP1, GYS1, HADHB, HAL, HAND2, HAS2, HBEGF, HBP1, HCN2, HCN4, HDAC1, HDAC11, HDAC2, HDAC4, HDAC6, HDAC7, HDAC9, HDGF, HECTD3, HECW2, HERC4, HES1, HFE, HGF, HIF1A, HIF1AN, HIF3A, HIP1R, HIPK2, HIVEP2, HK2, HLA-G, HLTF, HMGA1, HMGA2, HMGB1, HMGB2, HMGB3, HMGCR, HMGN2, HMGN5, HMOX1, HNF1A, HNF1B, HNF4G, HNRNPA2B1, HNRNPA3, HNRNPD, HOMEZ, HOXA1, HOXA10, HOXA5, HOXA7, HOXA9, HOXB3, HOXB4, HOXB5, HOXB7, HOXB8, HOXC13, HOXC8, HOXD3, HOXD8, HPGD, HRAS, HSP90AA1, HSPA1B, HSPA4, HSPA5, HSPA8, HSPB2, HSPD1, HYCC1, HYOU1, ICAM1, ID2, IDH1, IDO1, IER2, IFI27, IFIT1, IFITM1, IFNAR1, IFNB1, IFNG, IFNGR1, IFT38, IFT88, IGBP1, IGF1, IGF1R, IGF2BP1, IGFBP1, IKBKB, IKBKE, IL10, IL10RA, IL11, IL12B, IL12RB2, IL13RA1, IL17A, IL17RB, IL18, IL1A, IL2, IL21R, IL23R, IL24, IL25, IL32, IL4, IL6, IL6R, IL7, ILK, IMPDH1, ING4, INO80, INPP4B, INPP5D, INPP5F, INSR, INTS6, IQGAP1, IRAK4, IRF1, IRF2, IRF4, IRF9, IRS1, IRS2, ISL1, ITCH, ITGA11, ITGA3, ITGA5, ITGA6, ITGA9, ITGB1, ITGB3, ITGB8, ITIH5, ITPR1, ITSN1, JADE1, JAG1, JAK1, JAK2, JAK3, JARID2, JAZF1, JCHAIN, JPT1, JUN, JUND, KAT2B, KBTBD2, KCNE1, KCNJ2, KCNN4, KDM1A, KDM2A, KDM3A, KDM5B, KDR, KEAP1, KHSRP, KIF1B, KIF23, KIF2A, KIF5B, KIT, KLF11, KLF12, KLF13, KLF15, KLF3, KLF4, KLF5, KLF6, KLF9, KLHL11, KLHL20, KLHL5, KMT5A, KPNA2, KPNA4, KPNB1, KRAS, KRCC1, KREMEN1, KREMEN2, KRT5, KSR1, LAMB3, LAMC1, LAMC2, LAMP1, LAMP2, LAMTOR5, LARP1, LARP4, LASP1, LATS2, LCORL, LDHA, LDHB, LDLR, LDOC1, LEF1, LEFTY1, LEFTY2, LGALS3, LGMN, LGR4, LGR5, LHCGR, LIF, LIFR, LIMS1, LIN28A, LIN28B, LIN7C, LNX2, LOX, LOXL2, LOXL4, LPAR1, LPIN1, LPL, LPP, LRIF1, LRP1, LRP5, LRP6, LRRC32, LRRC4, LRRC59, LSP1, LTF, LYPLA2, LZTS1, MACC1, MAFB, MAGI2, MALT1, MAMDC2, MAP1A, MAP2K1, MAP2K3, MAP2K4, MAP2K6, MAP3K1, MAP3K10, MAP3K12, MAP3K14, MAP3K2, MAP3K4, MAP3K5, MAP3K8, MAP3K9, MAP4K4, MAP7, MAPK1, MAPK11, MAPK13, MAPK14, MAPK3, MAPK8, MAPK9, MARCKS, MARCKSL1, MARF1, MASTL, MAT1A, MAT2A, MAT2B, MATR3, MAX, MBD1, MBD2, MBNL1, MBNL2, MBNL3, MCAM, MCC, MCL1, MCM2, MCM3, MCM5, MCM8, MDM2, MECP2, MEF2A, MEF2C, MEF2D, MEIS1, MEN1, MEOX2, MEPE, MEST, MET, METTL13, METTL3, MFF, MFN2, MGMT, MICA, MIEN1, MITF, MIXL1, MLH1, MMD, MMP1, MMP10, MMP11, MMP12, MMP13, MMP14, MMP15, MMP16, MMP2, MMP24, MMP7, MMP9, MN1, MNX1, MORC3, MPL, MPRIP, MRC1, MRE11, MRPL18, MRPS27, MSC, MSH2, MSH3, MSH6, MSI1, MSI2, MST1, MT-CO1, MT-CO2, MT-ND1, MT2A, MTA1, MTA2, MTA3, MTDH, MTHFD1, MTMR14, MTMR3, MTNAP1, MTOR, MTPN, MTSS1, MTTP, MUC1, MUC13, MUC4, MXD1, MXI1, MYB, MYBL1, MYBL2, MYC, MYCN, MYD88, MYH1, MYH10, MYH2, MYH4, MYLK, MYO10, MYO1D, MYO5A, MYO6, MYOCD, MYRF, MYT1, NAIP, NAMPT, NANOG, NARS1, NASP, NAV3, NCAM1, NCKAP1, NCOA3, NCOR2, NCSTN, NDRG1, NDRG2, NECTIN4, NEDD4L, NEDD9, NEK2, NEK6, NES, NEUROD1, NEUROG1, NF1, NFAT5, NFATC1, NFATC2IP, NFATC3, NFE2L2, NFIA, NFIB, NFKB1, NFKBIA, NFKBIZ, NFYB, NFYC, NID1, NIPSNAP1, NKD1, NKD2, NKIRAS2, NKRF, NKX3-1, NLK, NMI, NNAT, NOB1, NOD1, NOD2, NOS2, NOS3, NOTCH1, NOTCH2, NOTCH3, NOTCH4, NOVA1, NPC1, NPNT, NR0B1, NR0B2, NR1H3, NR1H4, NR1I2, NR2C2, NR2F2, NR3C1, NR3C2, NR4A2, NR4A3, NR5A2, NRAS, NRG1, NRIP1, NRN1, NRP1, NRP2, NSD3, NSMF, NSUN5, NT5C3A, NT5E, NTM, NTN4, NTRK3, NUDT1, NUMB, NUMBL, NUP93, OIP5, OLFM4, OLR1, OPRM1, OSBPL6, OSTM1, OTUB1, OTUD7B, OTX2, P2RX5, P2RX7, P4HA1, PAK1, PAK2, PAK4, PAK5, PALD1, PALS1, PAPPA, PARD6A, PARP8, PATZ1, PAX3, PAX6, PAX7, PBRM1, PBX1, PBX3, PBXIP1, PCDH8, PCDH9, PCK1, PDCD10, PDCD4, PDE4A, PDE4D, PDE7A, PDGFA, PDGFB, PDGFC, PDGFRA, PDGFRB, PDIA3, PDK1, PDK4, PDLIM5, PDS5B, PEA15, PEBP4, PEG10, PER1, PFKL, PFKP, PFN1, PGD, PGR, PHB1, PHC2, PHF10, PHF14, PHLDB2, PHLPP1, PHLPP2, PIAS1, PICALM, PIEZO1, PIGF, PIK3C2A, PIK3CA, PIK3CB, PIK3CD, PIK3CG, PIK3R1, PIK3R2, PIK3R3, PIKFYVE, PIM1, PIM3, PIN1, PINK1, PKIA, PKLR, PKM, PKN2, PLA2G4B, PLAG1, PLAU, PLCE1, PLCXD3, PLD1, PLD2, PLK1, PLK2, PLOD2, PLS1, PLXNB1, PMAIP1, PNP, PODN, PODXL, POGK, POLE3, PON1, POR, POU2F2, POU4F2, POU5F1, PPARA, PPARG, PPARGC1A, PPIB, PPIC, PPM1B, PPM1D, PPP1R13B, PPP1R13L, PPP1R14C, PPP2R1B, PPP2R2A, PPP2R5A, PPP2R5E, PPP3CA, PRAP1, PRDM1, PRDM4, PRDX2, PRDX3, PRDX6, PREX2, PRKAA1, PRKAA2, PRKAB1, PRKACB, PRKAR1A, PRKCA, PRKCB, PRKCD, PRKCE, PRKN, PRKRA, PROM1, PROP1, PROS1, PROX1, PRPF31, PRRT2, PRRX1, PSAP, PSEN1, PSIP1, PSMA3, PSMD10, PSMG1, PTBP1, PTCH1, PTEN, PTGER4, PTGR1, PTGS2, PTHLH, PTK2, PTK2B, PTMA, PTP4A1, PTP4A2, PTP4A3, PTPN1, PTPN11, PTPN12, PTPN13, PTPN22, PTPN23, PTPN7, PTPRD, PTTG1, PUM1, PUM2, PURA, PXDN, PXN, QKI, RAB10, RAB11FIP1, RAB11FIP2, RAB12, RAB15, RAB1A, RAB1B, RAB22A, RAB27A, RAB27B, RAB5A, RAB6B, RABEP1, RAC1, RAD17, RAD23B, RAD51, RAD52, RAF1, RALA, RAN, RAP1A, RAP1B, RAP2A, RAPGEF2, RAPH1, RARA, RARB, RARG, RASA1, RASAL2, RASGRP1, RASSF1, RASSF2, RASSF5, RASSF6, RAX, RB1, RB1CC1, RBAK, RBFOX2, RBMXL1, RBP2, RBPMS, RBX1, RCBTB1, RCC2, RCOR1, RDH10, RDX, RECK, RELA, RELN, REPIN1, REST, RET, RFX6, RFX7, RFXAP, RGS16, RGS4, RGS5, RHEB, RHOA, RHOBTB1, RHOC, RHOG, RHOT1, RICTOR, RIN2, RNASEL, RNF123, RNF2, ROBO1, ROBO2, ROCK1, ROCK2, ROR1, RORA, RORC, ROS1, RPA1, RPL11, RPS23, RPS6KA3, RPS6KA5, RPS6KB1, RPS6KB2, RPTOR, RRAS, RRAS2, RREB1, RSU1, RTKN, RUNX1, RUNX2, RUNX3, RXRA, RYR3, S100A9, S100B, S100PBP, S1PR1, SALL4, SAMHD1, SAP30L, SAPCD2, SART3, SATB2, SAV1, SCD, SCO2, SDC1, SDCBP, SDHA, SEC24D, SECISBP2, SEL1L, SELE, SELENON, SEMA4D, SEMA6A, SEMA7A, SENP1, SEPTIN7, SERBP1, SERINC5, SERPINB5, SERPINB9, SERPINE1, SERPINH1, SET, SETD2, SETDB1, SF3B2, SFPQ, SFRP1, SFRP2, SFRP4, SGK3, SGMS1, SGPL1, SGPP2, SH3GL1, SH3GL2, SH3PXD2A, SHANK2, SHC1, SHMT2, SIAH1, SIGLEC1, SIRT1, SIRT3, SIRT4, SIX1, SIX2, SKI, SKP2, SLAIN1, SLC16A1, SLC1A2, SLC22A3, SLC22A7, SLC26A3, SLC2A1, SLC2A3, SLC33A1, SLC35F2, SLC40A1, SLC45A3, SLC6A4, SLC6A8, SLC7A1, SLC7A11, SLC7A5, SLC7A6, SLC8A1, SLCO1B1, SLIT3, SMAD1, SMAD2, SMAD3, SMAD4, SMAD5, SMAD7, SMARCA2, SMARCA4, SMARCC1, SMARCD3, SMO, SMOX, SMR3B, SMURF1, SMYD3, SNAI1, SNAI2, SNAI3, SNAP25, SNCA, SNCG, SND1, SNIP1, SOCS1, SOCS2, SOCS3, SOCS6, SOCS7, SOD1, SOD2, SOS1, SOST, SOX11, SOX2, SOX4, SOX5, SOX6, SOX7, SOX9, SP1, SP3, SP4, SP7, SPAG9, SPARC, SPHK1, SPI1, SPP1, SPRED1, SPRED2, SPRY1, SPRY2, SPRY3, SPRY4, SPTAN1, SPTBN1, SPTLC1, SRC, SRCIN1, SREBF1, SREBF2, SRF, SRGAP1, SRGAP2, SRSF1, SRSF10, SRSF11, SRSF2, SSRP1, SSX2IP, ST14, ST3GAL6, ST7L, ST8SIA4, STAG2, STAM2, STAT1, STAT3, STAT4, STAT5A, STAT5B, STAT6, STIM1, STK11, STK3, STK40, STMN1, STRADB, SUFU, SUZ12, SWAP70, SYCP1, SYK, SYNCRIP, TAB1, TAB2, TAB3, TAC1, TACC3, TAF5L, TAGLN2, TAP1, TARBP1, TAX1BP1, TBC1D14, TBC1D8B, TBC1D9, TBCA, TBCCD1, TBK1, TBR1, TBX19, TBX21, TBX3, TBXA2R, TBXT, TCEAL1, TCEAL7, TCF12, TCF3, TCF4, TCF7L1, TCL1A, TDG, TERF1, TERF2, TERT, TET1, TET2, TET3, TFAM, TFAP2C, TFDP2, TFEB, TFF1, TFPI, TFPI2, TGFA, TGFB1, TGFB2, TGFB3, TGFBR1, TGFBR2, TGFBR3, TGFBRAP1, TGIF1, TGIF2, TH, THBS1, THBS2, THBS4, THRB, TIA1, TIAM1, TIMP1, TIMP2, TIMP3, TIRAP, TJAP1, TJP1, TJP2, TKT, TLE1, TLE4, TLN2, TLR4, TM4SF1, TM6SF1, TMED7, TMEM184B, TMEM64, TMEM9B, TMOD3, TMSB4X, TNF, TNFAIP1, TNFAIP3, TNFRSF11A, TNFSF13, TNKS2, TNRC6A, TNS1, TOB1, TOB2, TOMM20, TOP1, TP53, TP53BP1, TP53BP2, TP53INP1, TP63, TPD52, TPD52L2, TPM3, TPPP3, TPRG1, TRAF2, TRAF3IP2, TRAF4, TRAF5, TRAK1, TRAPPC2B, TRIB1, TRIB2, TRIB3, TRIM14, TRIM2, TRIM24, TRIM27, TRIM29, TRIM31, TRIM32, TRIM68, TRIM8, TRIP13, TRPC6, TRPS1, TSC1, TSC22D3, TSHZ3, TSPAN1, TSPAN14, TSPAN6, TSPYL2, TTC13, TTF1, TTK, TTN, TUBB4B, TUG1, TUSC2, TUSC3, TUT4, TWF1, TWF2, TWIST1, TXNIP, TYMS, UBAP1, UBAP2, UBASH3B, UBE2I, UBE2Q1, UBE3C, UBQLN1, UBTD2, UCP1, UCP2, UGT2B15, UGT2B17, UHRF1, ULBP2, ULK2, UNG, UPF2, UQCRFS1, USF2, USP13, USP14, USP4, USP9X, UTRN, UVRAG, VAC14, VAMP2, VAV2, VAV3, VCAN, VCL, VDAC1, VDR, VEGFA, VEGFC, VEZT, VHL, VIM, VOPP1, VPS18, VPS35L, VPS51, VSIR, VSNL1, WASF3, WBP1L, WDR37, WDR77, WEE1, WIF1, WNK1, WNT1, WNT10A, WNT10B, WNT16, WNT2B, WNT3A, WNT4, WNT5A, WNT7A, WNT9B, WWC1, WWP1, XBP1, XIAP, XPA, XPO6, XRCC5, XRCC6, YAP1, YBX1, YES1, YWHAG, YWHAZ, YY1, YY1AP1, ZBTB10, ZBTB11, ZBTB18, ZBTB4, ZEB1, ZEB2, ZFAND4, ZFP36, ZFPM2, ZFX, ZHX1, ZHX2, ZIC3, ZMPSTE24, ZNF148, ZNF217, ZNF248, ZNF254, ZNF28, ZNF350, ZNF395, ZNF493, ZNF561, ZNF608, ZNF611, ZNF652, ZNF763, ZNF83, ZNRD2, ZYX

Column: supplementary_table_3_bbab397.xlsx-Target_Gene-Unnamed_2
Genes (954): A1BG, AANAT, ABCA1, ABCB1, ABCC1, ABCC5, ABCE1, ABCG1, ABL1, ABL2, ACKR3, ACSL1, ACSL4, ACTG1, ACVR1, ACVR2B, ADAM12, ADAM9, ADAR, ADCY6, ADGRA2, ADORA2B, AGO1, AGO3, AGO4, AGTR1, AIP, AKAP12, AKT1, AKT2, AKT3, ALCAM, ANAPC1, ANGPT2, ANK3, ANKH, ANXA1, APC, APP, AR, ARG2, ARHGAP12, ARHGDIB, ARHGEF3, ARID4B, ARL5A, ARPC5L, ARRDC3, ASAP1, ATF1, ATF3, ATG12, ATG16L1, ATG4A, ATG4B, ATG4C, ATG4D, ATG5, ATG7, ATM, AURKA, AURKB, AXIN2, AXL, BACH1, BAG1, BAMBI, BANF1, BAP1, BARD1, BAX, BCL10, BCL11A, BCL2, BCL2L1, BCL2L11, BCL2L2, BCL6, BCL9, BCLAF1, BDKRB2, BDNF, BECN1, BIRC5, BLCAP, BMI1, BMP1, BMP2, BMP7, BMPR2, BNIP2, BRCA1, BRCA2, BRD3, BTC, BTG1, BTG3, BTRC, CACNA1C, CACNB2, CACNB3, CADM1, CAMTA1, CASK, CASP3, CASP7, CASP8, CASP9, CAV1, CBL, CBLL1, CBX7, CCBE1, CCDC88A, CCKBR, CCL1, CCL2, CCL22, CCL5, CCL7, CCNA1, CCNA2, CCND1, CCND2, CCND3, CCNE1, CCNE2, CCNG1, CCNG2, CCNJ, CCNL1, CCNT1, CCP110, CCR7, CD151, CD24, CD274, CD44, CDC14A, CDC25A, CDC25B, CDC25C, CDC34, CDC42, CDH1, CDH11, CDH2, CDH5, CDK2, CDK4, CDK6, CDKN1A, CDKN1B, CDKN1C, CDKN2A, CDKN2C, CDX2, CDYL, CEBPB, CEMIP, CFTR, CHD1, CHEK2, CHL1, CHUK, CLOCK, CLU, COL1A1, COL1A2, COL3A1, COPS6, COPS8, COTL1, COXFA4, CPEB1, CPEB3, CPEB4, CREB1, CREB5, CRIM1, CRISP2, CRK, CRKL, CSF1, CSF1R, CTBP2, CTHRC1, CTNNB1, CTNND1, CTTN, CUL5, CX3CL1, CXCL12, CXCL8, CXCR4, CYBB, CYLD, CYP19A1, CYP1B1, CYP2J2, CYP3A4, CYP7A1, CYP7B1, CYP8B1, DAAM2, DAPK3, DDR1, DDX53, DGUOK, DICER1, DKK1, DKK2, DKK3, DLC1, DLG1, DLL1, DLX5, DMAC2L, DMD, DNAJC27, DNMT1, DNMT3A, DNMT3B, DPYD, DR1, DRD1, DUSP2, DYRK1A, DYRK2, E2F1, E2F2, E2F3, E2F5, EDEM1, EDN1, EDNRA, EED, EFNB2, EGFR, EGLN3, EGR1, EGR2, EI24, EID1, EIF4E, EIF4EBP1, ELF4, ELMO2, ELOVL1, EMP3, ENG, EPAS1, EPHA5, EPHB4, EPN2, EPSTI1, ERBB2, ERBIN, ERCC1, ERRFI1, ESR1, ETS1, ETV1, ETV5, EWSR1, EYA1, EYA4, EZH2, EZR, FAS, FASTK, FBXO31, FBXW7, FERMT2, FGA, FGB, FGF2, FGF5, FGF9, FGFR2, FGG, FKBP1B, FLOT1, FLOT2, FLT1, FMN2, FMNL3, FMR1, FN1, FNDC3A, FOS, FOSL1, FOXA1, FOXA2, FOXC1, FOXE1, FOXF2, FOXG1, FOXJ3, FOXM1, FOXO1, FOXO3, FOXP1, FOXP2, FOXQ1, FSCN1, FUT8, FXN, FYN, FZD5, FZD6, FZD7, G6PC1, GAB2, GALNT7, GAS1, GATA4, GCM1, GDAP1, GDF5, GFRA3, GIT1, GJA1, GLI1, GLI3, GNAI1, GNAI2, GNG13, GOLT1A, GPC4, GPR137B, GPS1, GPX2, GRB10, GRB2, GREM2, GRM4, GRM7, GSK3B, H2AX, HAS2, HBEGF, HBP1, HDAC1, HDAC2, HDAC8, HDAC9, HDGF, HECW2, HELLS, HES1, HFE, HIF1A, HIP1R, HIPK2, HIPK3, HK2, HLA-G, HMGA1, HMGA2, HMGB1, HMGB3, HMOX1, HNF4A, HNF4G, HNRNPA2B1, HNRNPA3, HNRNPD, HOXA10, HOXA5, HOXA7, HOXB3, HOXB5, HOXB7, HOXB8, HOXC8, HOXD3, HOXD8, HRAS, HSD17B1, HSP90AA1, HSPA4, HSPA5, HSPB2, HTR3E, HUWE1, ICAM1, ID4, IDH2, IFIT1, IFNB1, IFT88, IGF1, IGF1R, IGF2, IGF2BP1, IGF2BP2, IGF2BP3, IGFBP1, IGFBP3, IGFBP5, IKBKB, IL10, IL11, IL13, IL23R, IL24, IL4, IL6, IL6R, ILF2, ILF3, ILK, IMPA1, IMPDH2, ING5, INHBB, INO80, INPP4A, INPP4B, INPP5J, IQGAP1, IRF2, IRF4, IRS1, IRS2, ITGA3, ITGA5, ITGA7, ITGA9, ITGB1, ITGB3, ITGB8, ITSN1, JAG1, JAK1, JUN, KAT2B, KCNH1, KCNH2, KCNQ5, KDM4A, KDM5B, KDM5C, KDR, KEAP1, KHSRP, KIF26B, KIF2A, KIF5B, KIFC1, KIT, KLB, KLF11, KLF12, KLF4, KLF5, KLHL20, KLK10, KLK6, KMT5A, KRAS, KRT5, KSR1, L1CAM, LAMC2, LASP1, LCN2, LDHA, LDLR, LEF1, LGR4, LIFR, LIMK1, LIN28A, LIN28B, LOX, LRG1, LRIG1, LRP6, LRRC4, LSP1, MAFB, MAGEA12, MAGEA2, MAGEA3, MAGEA6, MAMDC2, MAP2K1, MAP2K3, MAP3K11, MAP3K12, MAP3K4, MAP3K5, MAP3K8, MAP3K9, MAP4K3, MAP4K4, MAPK1, MAPK14, MAPK3, MAPK7, MAPK9, MARK2, MATR3, MCL1, MCRS1, MDM2, MDM4, MECP2, MEF2C, MEF2D, MERTK, MET, MFF, MFN2, MGMT, MGST2, MIF, MITF, MLH1, MMP1, MMP10, MMP13, MMP2, MMP7, MMP9, MPL, MSC, MSH2, MSH3, MSI1, MSN, MTA1, MTA2, MTDH, MTOR, MTPN, MTSS1, MUC1, MXD1, MYB, MYC, MYCN, MYD88, MYH9, MYLIP, NAA10, NABP1, NAMPT, NANOG, NCOA3, NCSTN, NDRG1, NDRG2, NES, NEUROG1, NF1, NF2, NFE2L2, NFIA, NFIB, NFIL3, NFKB1, NFKBIA, NFKBIB, NKIRAS2, NLK, NLN, NLRC5, NOD2, NOS3, NOTCH1, NOTCH2, NPAS3, NPAT, NPNT, NR0B2, NR1I2, NR2C2, NR2E1, NR2F2, NR4A2, NR5A2, NRAS, NRG1, NRN1, NRP1, NRP2, NTM, NTN4, NTRK3, NUMB, OSBPL6, OTUB1, OXR1, PAK1, PAM, PAPPA, PARP1, PAX3, PAX6, PAX7, PBX2, PBX3, PBXIP1, PCBP2, PCDH8, PCK1, PCLAF, PDCD2, PDCD4, PDGFRA, PDGFRB, PDHA1, PDIA3, PDK4, PDLIM7, PDPK1, PEA15, PFN1, PGR, PGRMC1, PHB1, PHLPP1, PHLPP2, PIK3CA, PIK3CD, PIK3CG, PIK3R1, PIK3R3, PIM1, PIM3, PIN1, PINK1, PKD1, PKD2, PKM, PKNOX1, PLAG1, PLAUR, PLD1, PLD2, PLK2, PODXL, POSTN, POU5F1, PPARA, PPARG, PPM1D, PPP1CC, PPP1R10, PPP2CB, PPP2R1B, PPP2R2A, PRDM1, PRDX1, PRKAB1, PRKAR1A, PRKD1, PRKDC, PRKG1, PRODH, PROP1, PROX1, PSAP, PSEN1, PSME3, PTBP1, PTEN, PTGS2, PTK2, PTP4A1, PTPA, PTPN12, PTPN13, PTPN7, PTPRD, PTPRN2, PTPRO, PUM1, PUM2, PURA, QKI, QRSL1, RAB18, RAB1A, RAB21, RAB22A, RAB23, RAB3B, RAB40C, RAC1, RAD17, RAD21, RAD51, RAF1, RAN, RAP1A, RAPH1, RARA, RARB, RARG, RASA1, RASSF2, RAVER2, RB1, RB1CC1, RBL1, RBL2, RBP2, RBX1, RCAN1, RCOR1, RDH10, RDX, RECK, REL, RELA, RELN, RERE, REST, RET, RGS5, RHOA, RHOC, RICTOR, RIN2, RMND5A, RND3, RNF183, RNF2, ROCK1, ROCK2, ROR1, RORA, RPIA, RPS23, RPS6KA5, RRM2, RUNX1, RUNX2, RUNX3, RYR3, S100A1, S100A9, S100PBP, S1PR1, SALL4, SATB2, SEC23A, SELE, SEMA6A, SENP1, SEPTIN7, SERPINB5, SERPINE1, SET, SETD2, SFPQ, SFRP1, SFRP4, SH3GL2, SHC1, SIAH1, SIAH2, SIRPA, SIRT1, SIRT2, SIRT4, SIRT6, SIRT7, SKP2, SLC11A2, SLC2A1, SLC2A3, SLC31A1, SLC34A2, SLC45A3, SLC7A5, SMAD2, SMAD3, SMAD4, SMAD7, SMARCC1, SMARCD1, SMARCD3, SMURF1, SNAI1, SNAI2, SNCA, SNCG, SNX6, SOCS2, SOCS3, SOCS4, SOCS6, SOD2, SOX17, SOX2, SOX4, SOX5, SOX6, SOX9, SP1, SP7, SPAG9, SPARC, SPDEF, SPHK1, SPI1, SPRED1, SPRY4, SRC, SRR, SRSF1, ST14, STAT1, STAT3, STAT4, STAT5A, STAT5B, STK3, STMN1, STX1A, SUFU, SUZ12, SYT1, TAB1, TAF9B, TBC1D2, TBK1, TCEAL1, TCEAL7, TCEAL9, TCF3, TCF4, TCF7, TCF7L1, TERT, TET2, TFAP2A, TFCP2, TFDP2, TFF2, TGFB1, TGFB2, TGFBR1, TGFBR2, TGFBR3, TGIF2, TGM2, THBS1, THBS2, TIAM1, TIMP2, TIMP3, TJP2, TLN2, TLR2, TLR4, TLR7, TM4SF1, TMED7, TNC, TNF, TNFAIP3, TNFRSF10B, TNFSF12, TNFSF13B, TNS1, TOB2, TP53, TP53BP1, TP53INP1, TP53RK, TP63, TP73, TRADD, TRAPPC2B, TREM2, TRIB2, TRIM13, TRIM29, TRIM31, TRIM71, TRIM8, TSC22D3, TSG101, TTK, TTN, TUG1, TUSC2, TWIST1, TWIST2, TXNRD2, TYMS, UBA7, UBAP1, UBE2A, UBE2C, UBE2F, UBE2I, UHRF1, UHRF2, ULBP2, ULK1, UQCRFS1, USP4, UVRAG, VAC14, VAMP2, VAV2, VDAC1, VDR, VEGFA, VEGFC, VIM, VLDLR, WASF3, WDR37, WEE1, WIF1, WNK1, WNT1, WNT10A, WNT10B, WNT16, WNT4, WNT5A, WT1, XBP1, XIAP, XRCC2, XRCC5, YAP1, YBX1, YES1, YWHAG, YY1, ZAP70, ZBTB4, ZEB1, ZEB2, ZFAND4, ZFPM1, ZFPM2, ZFX, ZFYVE9, ZMPSTE24, ZNF148, ZNF217, ZNFX1, ZNRD2
